Paper: PMC3578833
Gene lists read by software from the paper's tables and supplementary files (Rummagene). Names were converted to human gene symbols, whatever the organism studied; row order is not kept.

Column: pone.0055776.s001.docx-0-Table_S1_cDNA_microarray_probe_intensities_for_monocyte_genes_induced_in_coinfected_subjects_2_fold_change
Caption: expression was determined in HCV (blue), HIVUD (black) and HIV-infected subjects (red) (Fig. 2; **Table S1**)  cDNA microarray probe intensities for monocyte genes induced in coinfected subjects (>2 fold change).(DOCX)  Click here for additional data file
Genes (109): ADSS2, AOAH, APOBEC3A, ARL4C, ARL5B, ATF3, ATP1B3, BIRC3, C1QC, C9orf72, CCL3, CCL4, CCNG1, CD33, CD69, CD83, COXFA4L3, CSNK1A1, CXCL10, CXCL11, CXCL2, DAZAP2, DDIT3, DGKA, DMXL2, DUSP1, EEF1A1, EIF2S3, EOMES, EPSTI1, EREG, ETV7, FCAR, FFAR2, FGL2, FPR2, G0S2, GABARAPL1, GABRD, GASK1B, GBP1, GBP2, GMPS, GNPDA1, GOLPH3, GPR183, HBEGF, HES4, HNRNPH2, ID1, ID2, IFI27, IFI44, IFI44L, IL10, LAP3, LGALS3BP, LGALS9, LTA4H, LYN, MX1, MXD1, NAMPT, NFIL3, NFKB1, NFKB2, NFKBIZ, OAF, OAS1, OAT, P2RX7, PDE4B, PFKFB3, PHLDA2, PLSCR1, PNPLA2, PPT1, PRDM1, PTGS2, PTPRC, PTX3, PXK, RBBP4, RGS1, RIPK2, RSAD2, SELENOT, SERINC1, SERPING1, SIGLEC1, SIK1, SNX1, SNX2, SOCS3, SQOR, STAT1, STK17B, TAMALIN, THBS1, TMEM176B, TNFAIP3, TPMT, TRA2B, UBE2D3, VRK2, WARS1, XAF1, ZNF331, ZNF394
